Gene lists read by software from the paper's tables and supplementary files (Rummagene). Names were converted to human gene symbols, whatever the organism studied; row order is not kept.

Genes (7): ADORA2B, STAT3, TGM2, ADORA2A, HAS2, GAPDH, FN1
Column: Table_2.DOCX-0-αSMA
Caption: (Sigma Aldrich, St Louis, MO). Thirty microgram of protein per sample was loaded onto 4–1**2**  Click here for additional data file

Paper: PMC5992271
